Paper: PMC8065122
Source: Rummagene, which extracts columns of genes from supplementary tables. Genes are given as human symbols even where the study used another organism, and not in the table's order.

Column: 41598_2021_Article_88382.nxml--Description
Caption: The Affymetrix U**1**  CCLE probe IDsEPHA1EPHA2EPHA3EPHA4EPHA5EPHA6EPHA7EPHA8EPHA10EPHB1EPHB2EPHB3EPHB4EPHB6EFNA1EFNA2EFNA3EFNA4EFNA5EFNB1EFNB2EFNB3
Genes (22): EPHA5 EFNB1 EPHA10 EPHA7 EPHA1 EFNA3 EPHA2 EPHA6 EFNB2 EPHA4 EFNA1 EPHB6 EFNA2 EPHB2 EFNA4 EFNB3 EPHB1 EPHB3 EPHA3 EPHB4 EPHA8 EFNA5
